Paper: PMC9271745 (part 3 of 11)
Source: Rummagene, which extracts columns of genes from supplementary tables. Genes are given as human symbols even where the study used another organism, and not in the table's order.

Column: Table_1.xlsx-AD-Unnamed_37
Caption: gene cluster containing the gene or process of interest can be extracted from the **Supplementary Data**  Click here for additional data file
Genes (1954): A1CF, AACS, AADAC, AAMDC, AARD, AASDH, AASDHPPT, AASS, ABAT, ABCA12, ABCB1, ABCB10, ABCB7, ABCC1, ABCC11, ABCC2, ABCC3, ABCC4, ABCC5, ABCD1, ABCD2, ABCD3, ABCG2, ABCG4, ABHD1, ABHD10, ABHD11, ABHD12, ABHD12B, ABHD13, ABHD14A, ABHD14B, ABHD15, ABHD16B, ABHD17B, ABHD18, ABHD2, ABHD3, ABHD4, ABHD5, ABHD6, ABHD8, ACAA1, ACAA2, ACACA, ACACB, ACAD10, ACAD9, ACADL, ACADM, ACADS, ACADSB, ACADVL, ACAT1, ACAT2, ACBD4, ACBD5, ACCS, ACLY, ACMSD, ACO1, ACO2, ACOT11, ACOT12, ACOT13, ACOT4, ACOT6, ACOT7, ACOT8, ACOT9, ACOX1, ACOX2, ACOX3, ACOXL, ACP2, ACP6, ACSBG1, ACSBG2, ACSF2, ACSF3, ACSL1, ACSL3, ACSL4, ACSL5, ACSL6, ACSM1, ACSM3, ACSM5, ACSM6, ACSS1, ACSS2, ACSS3, ACYP1, ACYP2, ADCK1, ADCK2, ADCK5, ADCY10, ADH1B, ADH4, ADH5, ADH6, ADHFE1, ADI1, ADIG, ADK, ADPGK, ADPRM, ADSL, ADSS2, AFG3L2, AFMID, AGK, AGL, AGMAT, AGMO, AGPAT1, AGPAT2, AGPAT3, AGPAT4, AGPAT5, AGPS, AGXT, AHCY, AHCYL1, AHCYL2, AIFM1, AIFM2, AK1, AK2, AK3, AK4, AK5, AK7, AK8, AK9, AKR1A1, AKR1B1, AKR1C1, AKR1C2, AKR1C3, AKR1C4, AKR7A2, AKR7A3, ALAD, ALAS1, ALAS2, ALDH16A1, ALDH18A1, ALDH1A1, ALDH1A2, ALDH1A3, ALDH1L1, ALDH1L2, ALDH2, ALDH3A1, ALDH3A2, ALDH3B1, ALDH3B2, ALDH4A1, ALDH5A1, ALDH6A1, ALDH7A1, ALDH8A1, ALDH9A1, ALDOA, ALDOC, ALLC, ALOX12, ALOX12B, ALOX15B, ALOX5, AMACR, AMD1, AMDHD1, AMDHD2, AMMECR1, AMPD2, AMPD3, AMT, AMY2B, ANKRD35, ANKRD36, ANKRD36C, ANKRD39, ANO4, ANTKMT, AOC2, AOX1, AP1AR, APIP, APOBEC1, APOBEC2, APOBEC3A, APOBEC3C, APOBEC3F, APOBEC3G, APOBEC4, APOL2, APOL5, APOL6, APOO, APOOL, APRT, ARG2, ARHGAP28, ARMC1, ARMC10, AS3MT, ASAH2B, ASMT, ASMTL, ASNS, ASPA, ASPDH, ASPNAT, ASRGL1, ASS1, ATAD1, ATAD3A, ATAD3B, ATIC, ATOX1, ATP13A2, ATP5F1A, ATP5F1B, ATP5F1C, ATP5F1D, ATP5F1E, ATP5IF1, ATP5MC1, ATP5MC2, ATP5MC3, ATP5ME, ATP5MF, ATP5MG, ATP5PB, ATP5PD, ATP5PF, ATP7A, ATP7B, ATP8B1, ATPAF1, ATPAF2, AUH, AZIN2, BAAT, BBOX1, BCAP31, BCAT1, BCAT2, BCKDHB, BCKDK, BCO1, BCO2, BCS1L, BDH1, BDH2, BEX4, BHMT, BHMT2, BKGD, BLTP2, BLVRA, BLVRB, BOLA1, BOLA3, BPGM, BPHL, BPIFA3, BPNT1, BSDC1, BTBD8, BTD, BTN2A2, C11orf58, C15orf40, C15orf61, C19orf18, C1QTNF9, C1orf50, C1orf54, C2orf42, C2orf72, C3orf38, C3orf49, C5orf63, C6orf136, C6orf52, C6orf58, C8orf82, CA1, CAD, CANT1, CARD19, CARNMT1, CARNS1, CAT, CBR1, CBR3, CBR4, CCDC148, CCDC167, CCDC190, CCDC28A, CCDC30, CCS, CD300LG, CD320, CD99L2, CDA, CDO1, CDS1, CDS2, CEL, CEPT1, CERCAM, CES1, CES2, CES3, CES5A, CHAC1, CHAC2, CHCHD10, CHCHD2, CHCHD3, CHCHD4, CHCHD5, CHCHD6, CHCHD7, CHDH, CHKA, CHPT1, CIAO1, CIAO2A, CIAO2B, CIAPIN1, CIDEC, CIMAP1C, CIMIP5, CISD1, CISD2, CKB, CKMT1A, CKMT1B, CKMT2, CLCA4, CLPP, CLPTM1L, CLPX, CLUH, CLYBL, CMAS, CMC1, CMC2, CMPK1, CNDP2, CNRIP1, COA1, COA3, COA4, COA5, COA6, COA7, COASY, COMT, COMTD1, COQ10A, COQ10B, COQ2, COQ3, COQ4, COQ5, COQ6, COQ7, COQ8A, COQ8B, COQ9, COX10, COX11, COX14, COX15, COX18, COX19, COX20, COX4I1, COX5A, COX5B, COX6B1, COX6C, COX7A1, COX7A2, COX7A2L, COX7B, COX7C, COX8A, COXFA4, COXFA4L2, CPOX, CPPED1, CPS1, CPT1C, CPT2, CPVL, CRAT, CRLS1, CROT, CRYL1, CRYZ, CRYZL1, CS, CSAD, CTH, CUTA, CUTC, CYB5A, CYB5B, CYB5D2, CYB5R1, CYB5R2, CYB5R3, CYB5R4, CYB5R5, CYBRD1, CYC1, CYCS, CYP11A1, CYP19A1, CYP1A2, CYP1B1, CYP20A1, CYP21A2, CYP26B1, CYP27A1, CYP27B1, CYP27C1, CYP2A6, CYP2B6, CYP2C8, CYP2C9, CYP2D6, CYP2E1, CYP2J2, CYP2R1, CYP2S1, CYP2U1, CYP3A4, CYP3A43, CYP3A5, CYP3A7, CYP46A1, CYP4F11, CYP4F12, CYP4F2, CYP4F22, CYP4F8, CYP4V2, CYP4X1, CYP4Z1, CYP7B1, CYP8B1, CYSLTR1, CYSTM1, CYTL1, CZIB, D2HGDH, DAGLA, DAGLB, DBT, DCAKD, DCK, DCTD, DCTPP1, DCXR, DDIT4L, DDO, DECR1, DECR2, DERA, DGAT1, DGAT2, DGKA, DGKB, DGKD, DGKE, DGKG, DGKH, DGKI, DGKK, DGKQ, DGKZ, DGLUCY, DGUOK, DHCR24, DHCR7, DHDDS, DHDH, DHFR, DHFR2, DHRS1, DHRS11, DHRS12, DHRS13, DHRS3, DHRS4L2, DHRS7B, DHRSX, DHTKD1, DIO1, DIO2, DIO3, DIP2B, DIP2C, DLAT, DLD, DLEC1, DLST, DMAC2, DMAC2L, DMGDH, DNAJC11, DNAJC15, DNAJC19, DNAJC30, DNM1L, DNPEP, DNPH1, DPYD, DPYS, DTWD2, DTYMK, DUSP26, EBP, ECH1, ECHDC1, ECHDC2, ECHS1, ECI1, ECI2, ECSIT, EEF1AKMT2, EEF1AKMT3, EEF2KMT, EFCAB5, EFCC1, EHHADH, ELOVL1, ELOVL2, ELOVL3, ELOVL4, ELOVL5, ELOVL6, ELOVL7, ENDOG, ENO1, ENO2, ENO3, ENO4, ENOPH1, ENOSF1, ENPP1, ENPP3, ENPP6, ENTPD1, ENTPD2, ENTPD3, ENTPD4, ENTPD5, ENTPD6, EPHX1, EPHX2, EPHX4, EPM2A, EPM2AIP1, ERFE, ERG28, ERMP1, ERVFRD-1, ESD, ETFA, ETFB, ETFBKMT, ETFDH, ETFRF1, ETHE1, ETNK1, ETNK2, ETNPPL, FAAH, FAAH2, FABP3, FABP5, FADS2, FADS3, FAH, FAHD1, FAHD2A, FAHD2B, FAM120AOS, FAM135A, FAM162A, FAM177A1, FAM178B, FAM186A, FAM228B, FAM3C, FAM43A, FAM86B1, FAR1, FAR2, FASN, FAXDC2, FBLN7, FBP1, FBP2, FDFT1, FDPS, FDX1, FDXR, FECH, FGD6, FH, FHIT, FIS1, FITM2, FKBP8, FLACC1, FLAD1, FLVCR1, FLVCR2, FMO1, FMO2, FMO3, FMO4, FMO5, FNDC5, FNTA, FNTB, FOXF2, FOXRED1, FPGS, FTCD, FTH1, FTL, FUNDC2, FUOM, FXN, G6PC2, G6PC3, G6PD, GAA, GALE, GALK1, GALK2, GALM, GALT, GAPDH, GAPDHS, GART, GATM, GBE1, GCAT, GCDH, GCH1, GCHFR, GCK, GCLC, GCLM, GCSH, GDA, GDAP1, GDE1, GDPD1, GDPD2, GDPD3, GDPD5, GDPGP1, GFER, GFPT1, GFPT2, GGACT, GGCT, GGH, GGPS1, GGT1, GGT5, GGT7, GK, GLDC, GLO1, GLOD4, GLRX, GLRX2, GLRX3, GLRX5, GLS, GLS2, GLT8D1, GLUD1, GLUD2, GLUL, GLYATL2, GLYCTK, GLYR1, GMDS, GMPPA, GMPPB, GMPR, GNE, GNPAT, GNPDA1, GNPDA2, GNPNAT1, GOLT1A, GOLT1B, GOT1, GOT2, GPAM, GPAT4, GPCPD1, GPD1, GPD1L, GPD2, GPHRA, GPHRB, GPI, GPLD1, GPT, GPT2, GPX1, GPX2, GPX3, GPX4, GPX7, GPX8, GRAMD4, GREB1L, GRHPR, GRPEL1, GRPEL2, GSG1, GSR, GSS, GSTA3, GSTA4, GSTK1, GSTM2, GSTM3, GSTM4, GSTM5, GSTO1, GSTO2, GSTP1, GSTT2B, GSTZ1, GUCY1A2, GUCY1B1, GUCY2C, GUCY2F, GUK1, GYG1, GYG2, GYS1, H6PD, HAAO, HACD1, HACD2, HACD3, HACD4, HACL1, HACL2, HADH, HADHA, HADHB, HAGH, HAGHL, HAO2, HAX1, HCCS, HDDC2, HDDC3, HDHD5, HEPH, HES2, HFE, HGD, HHIPL2, HIBADH, HIGD1A, HIGD1C, HINT1, HINT2, HINT3, HK1, HK2, HK3, HKDC1, HLCS, HMBS, HMGCL, HMGCLL1, HMGCR, HMGCS1, HMOX1, HMOX2, HOGA1, HP1BP3, HPGDS, HPRT1, HSCB, HSD11B1, HSD11B1L, HSD11B2, HSD17B1, HSD17B10, HSD17B11, HSD17B12, HSD17B14, HSD17B2, HSD17B3, HSD17B4, HSD17B6, HSD17B7, HSD17B8, HSD3B1, HSD3B2, HSD3B7, HSDL1, HSDL2, HSPA9, HSPD1, HSPE1, HTATIP2, HTRA2, HTRA3, IAH1, ICMT, IDE, IDH1, IDH2, IDH3A, IDH3B, IDH3G, IDI1, IDNK, IFFO2, IFITM10, IGFBPL1, IL4I1, IMMP1L, IMMT, IMPDH1, INSIG1, INSIG2, IQCH, IREB2, IRGQ, ISCA1, ISCA2, ISCU, ISOC1, ISOC2, ITIH5, ITIH6, ITPA, ITPRIP, ITPRIPL1, IVD, JAGN1, JCAD, KBTBD3, KHK, KIN, KLHL35, KLK15, KMO, KYAT3, KYNU, L2HGDH, LACTB, LACTB2, LAP3, LBR, LCLAT1, LDAH, LDHA, LDHAL6A, LDHB, LDHC, LDHD, LEAP2, LETM1, LETM2, LIAS, LIPA, LIPC, LIPE, LIPG, LIPT1, LIX1, LIX1L, LMBRD1, LMF1, LONP1, LONP2, LPCAT1, LPCAT2, LPCAT3, LPCAT4, LPGAT1, LPIN1, LPIN2, LPIN3, LRAT, LRATD1, LRATD2, LRGUK, LRRC57, LRRC75A, LRRN4CL, LSS, LTA4H, LYPLA1, LYPLA2, LYPLAL1, LYRM1, LYRM2, LYRM4, LYRM7, LYRM9, LYSMD1, LZIC, MANSC1, MAOA, MAOB, MAP6D1, MAT1A, MAT2A, MAT2B, MBLAC1, MBOAT1, MBOAT2, MBOAT7, MCAT, MCC, MCCC1, MCCC2, MCEE, MCU, MDH1, MDH1B, MDH2, ME1, ME2, ME3, MECR, METTL13, METTL18, METTL21A, METTL21C, METTL22, METTL23, METTL24, METTL8, METTL9, MFF, MFN1, MFN2, MFSD1, MFSD11, MFSD12, MFSD2A, MFSD6, MFSD8, MGAM, MGARP, MGLL, MGST1, MGST2, MGST3, MICOS10, MICOS13, MICU1, MICU2, MICU3, MID2, MIEF1, MIEF2, MIEN1, MIMS2, MIPEP, MISO1, MLYCD, MMAA, MMAB, MMACHC, MMADHC, MMD, MMS19, MMUT, MOCOS, MOCS1, MOCS2, MOGAT1, MPC1, MPC2, MPI, MPST, MPV17, MPV17L, MRI1, MROH8, MSANTD4, MSMO1, MSRA, MSRB1, MSRB2, MSRB3, MSTO1, MT-ND5, MT-ND6, MT1A, MT1E, MT1F, MT1G, MT1H, MT1M, MT1X, MT2A, MT4, MTAP, MTCH1, MTCH2, MTCP1, MTF1, MTFP1, MTFR1, MTFR1L, MTHFD1, MTHFD1L, MTHFD2, MTHFD2L, MTHFR, MTHFS, MTHFSD, MTNAP1, MTR, MTRR, MTX1, MTX2, MTX3, MUL1, MVD, MVK, MVP, MXRA7, MYO19, NAAA, NADK, NADK2, NADSYN1, NAGK, NANP, NANS, NAPEPLD, NAPRT, NARF, NAXD, NAXE, NBPF11, NCEH1, NDOR1, NDUFA1, NDUFA10, NDUFA11, NDUFA12, NDUFA2, NDUFA3, NDUFA5, NDUFA6, NDUFA8, NDUFA9, NDUFAB1, NDUFAF1, NDUFAF2, NDUFAF3, NDUFAF4, NDUFAF5, NDUFAF6, NDUFAF7, NDUFB1, NDUFB10, NDUFB11, NDUFB2, NDUFB3, NDUFB4, NDUFB5, NDUFB6, NDUFB7, NDUFB8, NDUFB9, NDUFC1, NDUFC2, NDUFS1, NDUFS2, NDUFS3, NDUFS4, NDUFS5, NDUFS6, NDUFS7, NDUFS8, NDUFV1, NDUFV2, NDUFV3, NFS1, NFU1, NHLRC1, NIPSNAP2, NIT1, NIT2, NLN, NME1, NME3, NME4, NME6, NME7, NME9, NMNAT1, NMNAT2, NMNAT3, NMRAL1, NMRK1, NNT, NOS2, NPC1, NPC2, NPEPL1, NPL, NPR1, NPR2, NQO1, NQO2, NR1I3, NREP, NRSN1, NSDHL, NT5C2, NT5C3A, NT5C3B, NT5E, NT5M, NTPCR, NUBP1, NUBP2, NUBPL, NUDT1, NUDT10, NUDT11, NUDT12, NUDT13, NUDT14, NUDT15, NUDT16, NUDT16L1, NUDT17, NUDT18, NUDT19, NUDT2, NUDT22, NUDT3, NUDT4, NUDT5, NUDT6, NUDT7, NUDT8, NUDT9, NUS1, NXPE1, OAT, OCIAD1, OCIAD2, OGA, OGDH, OGDHL, OLAH, OMA1, ONECUT3, OPA1, OPA3, OPLAH, OSGIN1, OXCT1, OXSM, PAFAH1B2, PAFAH1B3, PAFAH2, PAH, PAICS, PANK2, PANK3, PANK4, PAOX, PAPLN, PAPSS2, PAQR6, PAQR8, PAQR9, PARK7, PARL, PC, PCBD1, PCBD2, PCCA, PCCB, PCK2, PCTP, PCYT1A, PCYT1B, PCYT2, PDE10A, PDE11A, PDE1A, PDE1B, PDE1C, PDE2A, PDE3B, PDE4C, PDE5A, PDE6D, PDE7A, PDE7B, PDE8A, PDE8B, PDE9A, PDHA1, PDHA2, PDHB, PDHX, PDK1, PDK2, PDK3, PDK4, PDP1, PDP2, PDPR, PDSS1, PDSS2, PDXK, PDZD11, PDZK1, PECR, PEMT, PEPD, PET100, PET117, PEX1, PEX10, PEX11A, PEX11B, PEX11G, PEX12, PEX13, PEX14, PEX16, PEX19, PEX2, PEX26, PEX3, PEX39, PEX5, PEX5L, PEX6, PEX7, PFAS, PFKFB1, PFKFB2, PFKFB3, PFKFB4, PFKL, PFKM, PFKP, PGAM1, PGAM5, PGD, PGGHG, PGGT1B, PGK1, PGLS, PGLYRP2, PGM1, PGM2, PGM2L1, PGM3, PGM5, PGP, PGRMC1, PGRMC2, PGS1, PHACTR2, PHB1, PHB2, PHGDH, PHKA1, PHKA2, PHKB, PHKG1, PHKG2, PHOSPHO1, PHYH, PHYHD1, PHYHIPL, PHYKPL, PINK1, PIPOX, PISD, PITPNB, PITRM1, PKLR, PKM, PLA1A, PLA2G10, PLA2G12A, PLA2G12B, PLA2G15, PLA2G2D, PLA2G4A, PLA2G4C, PLA2G4F, PLA2G5, PLA2G6, PLA2R1, PLAAT1, PLAAT3, PLBD1, PLBD2, PLCXD1, PLD1, PLD2, PLD3, PLD5, PLEKHA6, PLIN4, PLIN5, PLPBP, PLPP1, PLPP2, PLPP3, PLPP4, PLPP5, PLPP6, PLPPR2, PLPPR3, PLPPR4, PLPPR5, PMM1, PMM2, PMPCA, PMPCB, PMVK, PNCK, PNLIPRP1, PNMA8B, PNP, PNPLA2, PNPLA3, PNPLA4, PNPLA5, PNPLA6, PNPLA7, PNPLA8, PNPO, POR, POU2AF2, POU2AF3, POU2F3, PPAT, PPCDC, PPCS, PPIF, PPM1K, PPM1M, PPM1N, PPOX, PPTC7, PRDX1, PRDX2, PRDX3, PRDX4, PRDX5, PRDX6, PRELID1, PRELID3A, PREPL, PRODH, PRPS1, PRPS1L1, PRPS2, PRPSAP1, PRPSAP2, PRRC1, PRSS27, PRTFDC1, PRXL2A, PSAT1, PSPH, PSTK, PTDSS1, PTDSS2, PTGES, PTGES2, PTGIS, PTGR1, PTGR3, PTGS1, PTPMT1, PTRH2, PUDP, PXDNL, PXMP4, PYCR1, PYCR2, PYCR3, PYGB, PYGL, PYGM, QDPR, QPCT, QPRT, R3HDM2, R3HDM4, RBBP9, RBKS, RBP1, RBP2, RBP7, RCE1, RDH10, RDH11, RDH12, RDH13, RDH14, RENBP, RETSAT, RFK, RGN, RHBDD3, RHBDL1, RHBDL2, RHBDL3, RHOT1, RHOT2, RIDA, RIMKLA, RIMKLB, RIPOR1, RITA1, RLF, RMDN1, RNF150, ROMO1, RPE, RPIA, RRM2B, RSAD1, RTN4IP1, SAMM50, SARDH, SAT1, SAT2, SAXO1, SAXO4, SC5D, SCAMP2, SCAP, SCARA5, SCCPDH, SCD, SCD5, SCLY, SCO1, SCO2, SCP2, SDHA, SDHAF1, SDHAF3, SDHAF4, SDHB, SDHC, SDHD, SDR16C5, SDR9C7, SDS, SDSL, SECISBP2, SELENBP1, SELENOF, SELENOI, SELENOK, SELENOM, SELENOO, SELENOP, SELENOT, SELENOV, SEPHS1, SEPHS2, SEPSECS, SERAC1, SERF1A, SERHL2, SERINC1, SFT2D2, SFXN1, SFXN2, SFXN3, SFXN4, SHD, SHMT1, SHMT2, SIGMAR1, SIPA1L3, SIRAL2, SLC10A1, SLC10A5, SLC10A7, SLC11A1, SLC11A2, SLC13A3, SLC14A1, SLC15A2, SLC16A1, SLC16A10, SLC16A14, SLC16A2, SLC16A3, SLC16A4, SLC16A7, SLC16A8, SLC16A9, SLC17A4, SLC17A5, SLC19A1, SLC19A2, SLC19A3, SLC1A4, SLC1A5, SLC1A6, SLC22A1, SLC22A13, SLC22A15, SLC22A25, SLC22A3, SLC22A4, SLC22A5, SLC22A6, SLC22A8, SLC22A9, SLC23A1, SLC23A2, SLC23A3, SLC25A1, SLC25A10, SLC25A11, SLC25A12, SLC25A13, SLC25A16, SLC25A17, SLC25A19, SLC25A20, SLC25A23, SLC25A24, SLC25A25, SLC25A27, SLC25A28, SLC25A3, SLC25A32, SLC25A35, SLC25A37, SLC25A38, SLC25A39, SLC25A4, SLC25A41, SLC25A45, SLC25A46, SLC25A48, SLC25A5, SLC25A53, SLC25A6, SLC27A2, SLC27A3, SLC27A4, SLC27A5, SLC27A6, SLC28A1, SLC28A2, SLC28A3, SLC29A1, SLC29A2, SLC29A3, SLC29A4, SLC2A1, SLC2A11, SLC2A12, SLC2A13, SLC2A2, SLC2A3, SLC2A5, SLC2A8, SLC2A9, SLC30A1, SLC30A10, SLC30A3, SLC30A4, SLC30A5, SLC30A6, SLC30A7, SLC30A9, SLC31A1, SLC31A2, SLC33A2, SLC35A1, SLC35A2, SLC35A3, SLC35A4, SLC35A5, SLC35B1, SLC35B3, SLC35B4, SLC35C1, SLC35D1, SLC35D2, SLC35E1, SLC35E2B, SLC35E3, SLC35E4, SLC35F5, SLC35H1, SLC36A1, SLC36A4, SLC37A1, SLC37A4, SLC38A1, SLC38A2, SLC38A4, SLC38A6, SLC38A7, SLC39A1, SLC39A10, SLC39A11, SLC39A12, SLC39A13, SLC39A14, SLC39A3, SLC39A4, SLC39A6, SLC39A7, SLC39A8, SLC39A9, SLC3A1, SLC3A2, SLC40A1, SLC43A1, SLC43A2, SLC43A3, SLC44A1, SLC45A1, SLC46A1, SLC46A2, SLC46A3, SLC47A1, SLC47A2, SLC48A1, SLC49A3, SLC51A, SLC52A1, SLC52A2, SLC52A3, SLC5A1, SLC5A11, SLC5A12, SLC5A4, SLC5A6, SLC5A8, SLC5A9, SLC60A1, SLC60A2, SLC61A1, SLC67A2, SLC68A1, SLC6A15, SLC6A16, SLC6A8, SLC71A2, SLC75A1, SLC7A1, SLC7A11, SLC7A14, SLC7A2, SLC7A4, SLC7A5, SLC7A6, SLC7A7, SLC7A8, SLC7A9, SLCO1A2, SLCO1B1, SLCO1B3, SLCO1C1, SLCO2A1, SLCO2B1, SLCO3A1, SLCO4A1, SLCO4C1, SMDT1, SMIM14, SMIM20, SMOX, SMS, SNCA, SNX29, SOAT1, SOD1, SORD, SPATA32, SPG7, SPNS1, SPNS3, SPR, SQLE, SRD5A1, SRD5A2, SRD5A3, SREBF2, SRM, SRR, SSUH2, STAR, STARD10, STARD3, STARD3NL, STARD4, STARD5, STARD6, STARD7, STARD8, STARD9, STEAP1, STEAP2, STEAP3, STK16, STOML2, STS, SUCLA2, SUCLG1, SUCLG2, SULT1A1, SULT1A2, SULT1B1, SULT1C2, SULT1C4, SULT2B1, SUOX, SURF1, SV2C, SVEP1, SVOP, SVOPL, SYNGR2, SYNPO2, TALDO1, TAMM41, TANGO2, TBXAS1, TCN2, TDO2, TECR, TEDDM1, TEKTL1, TEX30, TFAM, TFR2, TGDS, TGM1, THNSL1, THNSL2, THTPA, TIGAR, TIGD4, TIGD6, TIMM10, TIMM10B, TIMM13, TIMM17A, TIMM17B, TIMM21, TIMM22, TIMM23, TIMM23B, TIMM44, TIMM50, TIMM8A, TIMM8B, TIMM9, TIMMDC1, TK2, TKFC, TKT, TLCD1, TLCD2, TM6SF2, TM7SF2, TMC4, TMC6, TMC8, TMCC1, TMCO6, TMEM11, TMEM116, TMEM121B, TMEM126A, TMEM126B, TMEM127, TMEM131, TMEM135, TMEM144, TMEM14B, TMEM14C, TMEM186, TMEM208, TMEM223, TMEM230, TMEM232, TMEM234, TMEM256, TMEM39A, TMEM39B, TMEM70, TMEM71, TMEM86B, TMEM87B, TMEM97, TMLHE, TMT1B, TOMM20, TOMM22, TOMM34, TOMM40, TOMM40L, TOMM7, TOMM70, TPH2, TPI1, TPK1, TPMT, TRABD, TRABD2B, TREH, TRIAP1, TRIM52, TRIM7, TRIM74, TSPO, TST, TSTD1, TTC19, TTPAL, TXN, TXN2, TXNDC12, TXNDC17, TXNDC8, TXNRD1, TXNRD2, TYMP, TYSND1, UAP1, UAP1L1, UBIAD1, UCK1, UCK2, UCKL1, UGDH, UGP2, UGT2B15, UMPS, UNC93A, UPB1, UPP1, UPP2, UPRT, UQCC1, UQCC2, UQCC3, UQCC6, UQCR10, UQCRB, UQCRC1, UQCRC2, UQCRFS1, UQCRH, UQCRHL, UQCRQ, UROD, UROS, USHBP1, USP31, VCPKMT, VDAC1, VDAC2, VDAC3, VIT, WBP1L, WDR93, XDH, XPNPEP1, XPNPEP3, XYLB, YME1L1, ZBED5, ZBTB9, ZDHHC19, ZFAND6, ZFP3, ZFP37, ZFP92, ZMPSTE24, ZNF132, ZNF134, ZNF160, ZNF205, ZNF230, ZNF253, ZNF256, ZNF329, ZNF334, ZNF415, ZNF460, ZNF514, ZNF530, ZNF534, ZNF574, ZNF584, ZNF600, ZNF699, ZNF709, ZNF713, ZNF746, ZNF770, ZNF775, ZNF791, ZNF8, ZNF813, ZNF84, ZNF850, ZNF853
